Paper: PMC9307200
Gene lists read by software from the paper's tables and supplementary files (Rummagene). Names were converted to human gene symbols, whatever the organism studied; row order is not kept.

Column: pone.0270920.s002.docx-0-genes
Caption: Sequences of the forward and reverse primers of the genes studied are shown in **S1 Table**  qRT-PCR primers for cytokine mRNA measurements.(DOCX)  Click here for additional data file
Genes (5): CXCL10, CXCL2, CXCL1, GAPDH, IL6
